Gene lists read by software from the paper's tables and supplementary files (Rummagene). Names were converted to human gene symbols, whatever the organism studied; row order is not kept.

Genes (6): CDKN2A, ERCC2, NTRK1, PRDM1, ROS1, TP53
Column: v1.xml-Table_3-Key_CNAs

Paper: PMC8276853
